Paper: PMC4811771
Gene lists read by software from the paper's tables and supplementary files (Rummagene). Names were converted to human gene symbols, whatever the organism studied; row order is not kept.

Column: elife-12089.nxml--Risk_locus; elife-12089.nxml--Gene; elife-12089-supp3.xlsx-3B-Supplemental_File_3B_Calculation_of_joint_PAR_on_16_SLE_risk_loci
Caption: **Table 2**  Summary of SLE association and functional characteristics of peak variants and functional haplotypes for 16 SLE risk loci.DOI: http://dx.doi.org/10.7554/eLife.12089.014STAT4HLA-DITGAM-ITGAXIRF5-TNPO3UBE2L3BANK1TNIP1TNFAIP3CCL22-CX3CL1ZGLIP-RAVER1ICA1BLKETS1TNFSF4NMNAT2-SMG7XKR6
Genes (10): BANK1, BLK, ETS1, ICA1, STAT4, TNFAIP3, TNFSF4, TNIP1, UBE2L3, XKR6

Column: elife-12089-supp1.xlsx-1B-Supplemental_File_1B_Genomic_intervals_of_SLE_risk_loci_targeted_for_sequencing; elife-12089-supp1.xlsx-1F-Supplemental_File_1F_Variants_identified_by_sequencing_that_are_strongly_associated_with_SLE
Caption: Diego, CA custom enrichment arrays on genomic DNA from 1775 SLE patients and controls (**Supplementary file 1A**)  (A) SLE patients and controls analyzed in this study (B) Genomic intervals of SLE risk loci targeted for sequencing (C) Characteristics of unannotated/novel common variants (MAF≥0.05) detected in this study (D) Peak association signal detected for each of the 28 SLE risk loci (E) Association status of previously published GWAS tagging SNPs (F) Sequencing variants that are strongly associated with SLE.DOI: http://dx.doi.org/10.7554/eLife.12089.021
Genes (19): BANK1, ETS1, ICA1, IFIH1, IL10, IRF5, IRF8, ITGAM, NMNAT2, PTTG1, PXK, SCUBE1, STAT4, TNFAIP3, TNFRSF13B, TNFSF4, TNIP1, UBE2L3, XKR6

Column: elife-12089-supp1.xlsx-1D-Supplemental_File_1D_Peak_association_signal_detected_for_each_of_the_28_SLE_risk_loci
Genes (20): BANK1, CCL22, ETS1, ICA1, IFIH1, IL10, IRF8, ITGAM, NMNAT2, PRDM1, PTTG1, PXK, SCUBE1, STAT4, TNFAIP3, TNFRSF13B, TNFSF4, TNIP1, UBE2L3, XKR6

Column: elife-12089-supp1.xlsx-1E-Supplemental_File_1E_Disease_association_statistics_for_previously_published_GWAS_tagging_SNPs
Genes (26): BANK1, BLK, CCL22, ETS1, ICA1, IFIH1, IKZF3, IL10, IRF5, IRF7, IRF8, ITGAM, ITGAX, MECP2, NMNAT2, PRDM1, PXK, SCUBE1, STAT4, TNFAIP3, TNFSF4, TNIP1, TNPO3, TYK2, UBE2L3, XKR6

Column: elife-12089-supp3.xlsx-3A-Supplemental_File_3A_Conditional_analysis_on_16_peak_SNPs
Caption: for the population as a whole. As shown in Figure 14B and tabulated in **Supplementary file 3B**  (A) Conditional analysis on SLE associated 16 peak SNPs.(B) Calculation of joint PAR on 16 SLE risk loci.DOI: http://dx.doi.org/10.7554/eLife.12089.023
Genes (9): BANK1, BLK, ETS1, ICA1, STAT4, TNFAIP3, TNFSF4, TNIP1, XKR6
